Paper: PMC2830711
Source: Rummagene, which extracts columns of genes from supplementary tables. Genes are given as human symbols even where the study used another organism, and not in the table's order.

Column: v1.xml-Table_1-FA_genes
Genes (13): BRCA2 BRIP1 FANCA FANCB FANCC FANCD2 FANCE FANCF FANCG FANCI FANCL FANCM PALB2

Column: v1.xml-Table_2-FA_members_involved
Genes (5): BRCA2 BRIP1 FANCC FANCD2 FANCM
